Gene lists read by software from the paper's tables and supplementary files (Rummagene). Names were converted to human gene symbols, whatever the organism studied; row order is not kept.

Genes (255): TXLNA EFTUD2 BEST3 SPARC MIGA2 HLA-DQA1 RPS25 PDS5A SYNGAP1 CDC45 GTF2F1 MTMR3 ADCY5 POM121C SMNDC1 TRAT1 ST3GAL2 MAPK7 PIK3R3 NCBP1 WWC1 PPP3R1 TLR9 NPFF JAG1 IFNA21 PRKAG1 P4HB PPP2CB PADI2 SLC6A15 FOXO1 H2BC15 GAPDH VAV1 GRK7 SERPING1 USP5 TFF1 PCNA DKC1 MRPL41 TLR6 SLC6A9 TIMM8A TUBB1 KIF2C PSMB6 PSMD6 ICAM3 RPS27A NSL1 GNG10 PSMB8 CUL4B PPARG H2AC4 LCE1D NOS3 PSMB9 OR1A1 SMARCE1 PSMD2 TAF4B BLM CYP7B1 RTN4RL1 H4C16 MYB SLC9B2 MAP3K7 KCNK7 LYZ VCAM1 H4C13 H2BC12L ARF4 H2AC8 ERCC6 SYDE2 MLST8 GLB1 RIOK1 RPL35 AATF NUP58 PLA2G2D CRYBA4 UBA52 SDR9C7 CEP83 LEF1 PRKACG TGFA CTSS CAPN5 HDAC4 TRAF6 PSMD1 COL4A5 NOTCH4 H4C9 CEP63 NTHL1 CATSPER2 NUP35 SEM1 RPP14 PRKCB ACACB PSMA8 ARHGAP20 TIAM2 H3C4 CDK5R1 DLG1 SLC6A20 PLA2G2A KPNA2 LINGO1 AKAP9 CDC26 HDAC3 RUVBL1 MYO1C DNM3 UBB TOMM7 DSN1 SLC6A5 TIPE1 VAV2 EIF2AK3 PSMC3 KIF22 CASP1 NDUFB8 YWHAE DZIP1 ADAMTS20 F2RL3 DYNC1LI1 PDIA6 RPL10L ACTR2 CASP8 CLDN8 PSMD11 STAG2 ORC1 TUBA1B RPL36AL RNF168 PSMD13 POLR2L TRAPPC5 CRMP1 SH3PXD2A MORC2 RPA3 GPR45 TYK2 ITGB3 H4C1 GOLGB1 NPBWR2 LIMK2 CGA SLC26A2 FOS GNG4 H2BC26 CDH5 VIPR1 SLC8A1 ATP5F1B NUP214 PPEF1 COL11A2 TUBB4B TCN1 IFNA4 ENPP7 BCAT2 ATM H3C1 NELFE NDUFV2 ACTR1A ADCY4 NDUFA9 PANK4 H4C15 PSMD12 SLC5A7 MYD88 H4C2 CACNA1C MERTK MDC1 RPS17 TANK IMPDH2 HAUS7 SUPT4H1 H4C5 ALDH5A1 H2BC9 F11R KCNA7 FBXO31 NRXN1 TNFRSF10B DCAF17 TUBA4A WNT1 SKA1 SAP30 ITSN1 ZW10 HMGA1 PSMB3 TRIM5 MAN1A1 EIF4A1 HLA-E NR2F2 PSME2 VPS37C CHD9 KRT2 SULT1B1 CDK13 FGFR4 TUBB3 UBE2S DIMT1 DCTN4 ESR1 CDK1 DVL1 SAA1 UBE2N PRKRA H2AC6 PSMA1 ISG15 HMGB1 POM121 EXOC3 MON1A SPCS1 ALG3 CNTRL ACY3
Column: medi-104-e44002-s001.xlsx-Supplementary_table_6-Gene_76

Genes (260): PRKACA CDK2 BUB1B H4C3 ATRIP BEGAIN KRT2 H2AC14 PRKG1 CTSD SPTBN2 ADCY8 ATP6V1E2 RPS6KA3 AHSG PSMB3 CENPC TTC21B TLE1 LIPM GNG13 AURKB ACER3 PCGF2 POLD2 KNG1 H4C4 H2BC3 DHX15 CCND2 TRIM10 RPS6 CLDN7 CDC6 CEP135 FBXW10 RFK SLC35B2 PSMD12 TUBB H4C9 UGT2A1 CHEK1 ALG11 STX18 GNPDA2 RPL36AL ICAM2 DCP2 H2BC12L MED1 UBE2C TRPV5 SMARCD1 RB1 ATP6AP2 IKBKE EEF1B2 BTRC MALT1 CTSA PSMA5 SLC22A2 STUB1 SEC31A H4C2 CARMIL1 AVPR1A RPP40 ZFP36L1 ERCC3 PSMC5 COPS2 PRTN3 PSMB6 PTCH1 CMA1 MYO9B COL4A6 PIK3R3 SSTR1 RAE1 AKT2 ANGPT1 PRKACG CCL20 COL4A1 HSPA4L DDX39B INS OPTN UBB COX14 TRIM22 RAD23A WDR45 H3-3A PELI1 PSMD6 CLDN12 COG6 UBA3 EMD MIB1 GNAO1 RTN4RL2 MKRN1 COPS4 TERF2IP H2AC6 BNIP3L PTPN23 H3C4 GMDS CENPU H2AC4 PPP3CA IPO5 TLR1 SLAMF6 CD14 ADAMTS3 DNA2 ENDOD1 WNT10B H2BC12 PLCG2 SPTBN4 CCNA1 ELOA2 RAP1GAP H4C14 NUP98 HERC2 TUBB8 LIN7B PFAS GFER NTRK1 GAPVD1 CNDP2 SMAD3 OTUD5 ATG4B LAMTOR4 NOTCH4 FOXH1 TPI1 PRKAB1 HOXA4 TRAPPC6B H3C10 C3 FTL ARHGEF35 NOL11 GNG5 GALNT2 ARHGEF9 H2BC15 WBP4 SLC30A10 ZWINT OR1A2 PRKAR2A CSNK1E COPB1 PSMA7 ATG7 ISY1 PLK1 DYNC1H1 COL5A2 ADAM11 TP53 SMPD2 PPP3CC PSMA1 ARHGAP29 RXRA SOX9 IRS1 SLC1A4 PSMD4 HMGA1 UBA52 PELI2 TFDP2 BATF TRMT61A KDM5B AGRN ZW10 RTP4 PSMD2 H3C11 FBXL20 TRPV6 GRIN2A GCDH YWHAB GPD1L LPL SLC2A1 RBM22 MRPS16 MMP3 GLI2 TXN2 SLC6A18 CLTB TLR4 COX11 PLIN2 TOP3A DAG1 CENPF SAP30L H2AJ TFDP1 TIRAP RPL26 CES3 EPHB3 RELA H4C6 FGF19 RASAL3 KCNH6 GRB2 PIP5K1C TBL1XR1 EPAS1 RPL35A H2AC8 KCNE4 PPP3CB KLC4 KIF15 RPL3L RPLP0 GRIN2D H3C1 CACNB2 SUDS3 PSMA2 ARSI OS9 HLCS RPL27A CYP27A1 CMTM6 ETFA SYK HSD17B4 H2AX TMOD2 ETF1 ADRM1 POM121
Column: medi-104-e44002-s001.xlsx-Supplementary_table_6-Gene_77

Genes (249): GNG11 E2F1 SEC13 GNG5 PSME3 CTSV PRIM1 COL1A1 SUPT4H1 CD200R1 ASIC4 PRKAB2 AP2M1 TNKS2 PSMB7 PSMB11 CLEC7A CENPK NELFCD ADAM8 PPARA JUP PSMF1 CDK2 SUMO3 GNAT1 PRICKLE1 INHBB RPL27A ARF6 STAG1 FERMT3 ACAN TYK2 NR4A3 FPGT DDX21 CENPI XAF1 LAMTOR5 PSMD10 CDKN1A CARD11 CYP2J2 NT5E GRIN2A H4C4 PSENEN EXOC7 GAA TNFSF10 MRPL54 URM1 UQCRC2 MAPK14 USO1 GSTA3 H2AC14 PSMD13 GNB2 H2BC12L H2AC7 UBC SLC39A10 MAPK8 INS ARF1 ADCY6 ARHGEF4 CALR CD247 H3-4 WNK2 RPL27 SLC35A3 PPP2R1A LHX4 TUBA8 PNLIP MMP2 H4C15 RFC3 CYBB CDC23 HNRNPA2B1 KCNC2 PSMB3 SCARB2 PTPN11 COL14A1 POMC TLR6 RAB1B DCTN2 SLC4A2 P2RX5 PAK3 CNN2 AP2A2 PEX1 CD3D IGFBP3 TRIM28 NAPG H2BC9 SNX3 CTSB TAF9 IKBKG ENO2 CDKN2D TUBA3E SFI1 PLA2R1 NCK1 RPLP1 H4C9 KAT2B GNAS KIF1C YIF1A PSMB8 ATP1B2 HRG COL9A3 WDR19 EIF2B4 NFYC CTNNB1 DENND5A FBXO2 SRC COX5A ARPC3 CADM1 SARNP GOLGA2 RBBP5 RPL23 COXFA4 TUBB2A APP H4C16 HSPA1B ERBB3 GTF2B MUC13 GSTT2B B9D2 SPRED2 RPS27L NRG4 CLASP1 BAAT RELA TRIM31 NKIRAS1 HSPA8 SLC35D1 PSMD1 SPIDR AKT1 PIK3R4 CRK JUN ADAMTSL3 POLR2H UBA52 PIK3C3 MINK1 PSMD12 OR1J1 BCL10 PPP4C SRRT RPL18A H4C11 FOSB TNRC6B TAF7 ELANE ELOB GNRH2 PSMA5 NRAS SLC27A4 ARHGAP24 RPS2 GTF2H1 PSME4 KPNA5 ATP6V1F PSMD3 SMG8 KIF9 TMEM11 GTF2H5 RASGRF2 ATP5MG KCNK13 SEC11C PSMC3 MAPK1 RPS27A FZD8 EFNB1 OR8I2 H2AC19 H3C12 PGAM2 PDXK PSMB4 RAB14 GNG2 DIAPH2 PRKD1 STXBP2 MARCKS PSMC5 SLC17A7 RPL29 H2BC17 ARHGEF33 SAA1 ITGB2 SNAP23 CXADR MAN2A1 GABARAP PSMD2 UBB AKAP13 HAUS3 LIPM H2BC3 PPP1R13L CES2 H4C1 DCTPP1 H2AC25 TMED10 VCP MED22 CD47 BARD1 NOTCH3 NRN1L MUC4 TGFA
Column: medi-104-e44002-s001.xlsx-Supplementary_table_6-Gene_78

Genes (244): DYNLL1 TRIM45 NDUFV1 H2BC26 ANKRD1 RPS23 ARF1 TP53 H4C11 ACAN PRKAA1 PSMD11 RPA4 CEP290 FCGR3A MRPL30 TRIM37 VTN GSTM1 NUP54 RPL22L1 BMP10 POM121C CKAP5 PSMB6 MAP2K7 PSMD13 B4GALT5 PSMC5 ACTG1 H4C15 H2BC3 SAA1 MTX2 DEFB107B AAAS DR1 PSMD10 RBPJ SMYD2 UBA52 KIF5B ERCC2 RAET1E GPC5 EMG1 JUP TAF1D COL13A1 PROK1 PSMB9 PLET1 ITGA5 PRPF19 SLC5A5 APOA1 GTF2H4 EPHA10 NNMT H4C16 KIF4A DYNC1I2 UTP3 GCG CNPY3 SLC22A4 PRKACG PSMD1 PELI3 SYNJ2 MCRS1 HSPA1A LY96 RNPS1 UBB SYCE1 H4C13 PSMA5 H2AJ PSMB2 EED ABCG1 RELA IL6R AP1G1 CDKN1C GNG12 PHC2 IRAK4 PRKAG1 FADS2 HLA-G SLC3A2 STX4 CITED1 RAG2 TUBB2B ADH6 GRIN2D ALDOA PSMF1 FAM13A TGS1 RINL DUS2 H2AC14 UBE2N CREB1 GABRG2 TSC1 TBL1X ITPR3 FLNA CXCR4 ARHGEF38 HSPA12A RPS15 CDKN1B GNGT2 GPAM EGF APLP2 H4C2 ACTR8 SRSF6 SPC25 RFC4 SMURF1 FGF13 SPI1 CCNE2 SLC1A6 MAP2K4 ANAPC7 CALM1 FLAD1 H2BC12 BCO1 H4C14 H2AC20 H3-4 SKP2 OPLAH MAPK3 DDIT3 UNC13D PSMD9 PSMD4 LPCAT1 H3C1 GALNTL6 NDUFB10 ASAH2 UBC CDK11B NCOR2 IGFBP1 BBS2 TUBA1B RAD51C TRAT1 JAK3 WRN RPS24 BTRC TUBB4B CENPM RAC1 SCNN1G TEAD2 STAT3 CYC1 NUP43 SLC7A3 SLC2A1 TUBB2A UPP1 H4C1 RMI1 F11R KIF1A NCF4 OR13C9 PRKX ATG7 ST8SIA4 POLR2H SOD2 SEC24B H4C5 DYNC1LI1 ARF3 NUP133 TFRC INPP5F JAM2 H2AC4 HES1 PAH PLEKHG5 H3C6 SCN3A UIMC1 DCTN2 INCENP H4C12 GYS2 GNG7 SLITRK6 ORC3 S1PR4 PSMB10 ATP1B2 CCNA1 COL4A5 GNGT1 RPL13 DKK1 PIK3CD PTHLH PDE2A FBXO6 DYNC1I1 GNAI2 TXNRD1 FZD2 PSMA7 H1-3 PAK1 PSMB8 DNMT1 RUVBL2 KRT28 ADAM17 FFAR4 OR4C11 COPS6 HLA-DRB5 POLR2A PIK3R2 CLTC H2BC15 VEGFD PTPN4
Column: medi-104-e44002-s001.xlsx-Supplementary_table_6-Gene_79

Genes (245): RPS11 FLRT2 FDX1 IKBKG RORA H2BC14 TAOK1 NR1H2 NRAS H2BC9 CAST NEIL3 DSE SLC19A3 TUBB6 CLDN14 RPL9 PSMB6 E2F4 PTEN HERC1 OR1L4 H4C5 PSMB8 VWF NUP107 FSTL1 H2AC21 TRPC5 SMARCA4 EED STON2 TDRKH RBBP5 H2BC12 NUP98 MRPL40 ETHE1 GPC6 EP400 MYB RAB1B ADA2 BLMH MYH9 TRAF6 SEC24A MAP1LC3C SLITRK2 SLC20A2 B4GALT3 MRPL19 UVSSA B9D2 AURKB KCNA3 SLC35A3 DYNC1H1 PSMB7 SACM1L RPSA H4C13 GATAD2A POLR1H ARID1A H4C12 RPL14 HLA-F H4C14 GSTA5 GRPR TAF15 DSN1 ALOX15 NT5C1B RAD9B CDK1 OR8U1 TTYH1 TP53BP2 IL7R H4C9 DCTN5 AGO4 KRT28 CDKN1A SRP68 VEGFC PSMD3 CYP4F22 ATP5PD PELI3 CHM ARRB2 GNA11 RPLP0 SUMO2 ABCD4 EFCAB7 CLDN5 SLC43A2 AURKA FGD4 HADHB SCRIB PSMB4 SURF4 ST13 RPS27A GSTM5 PSMD1 PPP2R1A SLC16A3 NTN4 ANAPC2 CATSPERD POP5 MT-CO2 RPL21 H4C2 OPN1LW SNX5 RSAD2 DSG4 AGO3 SLC16A1 CGB5 NUP58 PSMD14 FADS1 PSMD12 JAK2 TUBB2B PSMB10 SPTSSB XCL1 H2AZ1 HAUS5 HSPA1L MKKS PRKCQ GNB4 PSME3 COL4A6 H3C7 RBBP7 PSMA5 OSBPL6 GNG10 ANAPC11 EXOC2 MFN1 UBC COL25A1 PIK3R2 RAB8B AGER SSNA1 TAB3 SNRNP27 ZNF335 IDH2 HSPA1A UBA52 DCTN1 H3C4 IRAK1 RPL3L BPIFA1 CAPZB CTDSP2 KPNA2 ADAMTS4 NRCAM PSMD2 ICOS CD247 IRS1 PSMC2 ELF1 P2RX2 RIPK3 H4C15 PTPRS UBB PLPP4 RIPK1 H4C3 CACNA2D1 CCNE1 FBP1 AGPAT5 DLG4 CTRC GPC3 RPS4Y1 LMAN1L HDAC3 NFKB2 NOP14 H2BC12L CD3D H2BC3 NDUFB1 GSK3A ARHGEF39 KIF3A NTNG2 H1-1 CENPH NUP62 PLBD1 CENPL NIP7 TOMM40 ACTG1 BAG5 SLC22A5 COL1A2 PPP2R5A CYP11B2 B4GAT1 APOB TMED7 PRKCB H3-4 MCM8 HCK GNG5 NUP93 KAT2B YWHAE PSMD5 GTF2H5 BCHE TACR1 H2AC8 RNF128 TNNI3 NCOA6 RPS6KA4 SYCP1 MAPT MCHR1 GTF2H3
Column: medi-104-e44002-s001.xlsx-Supplementary_table_6-Gene_80

Genes (243): RPL13 XRCC4 TOP2A MAPK3 ACSL1 SPINK6 LYN FGFR2 KIF11 ARFGAP2 ATR SREBF2 PSMD1 PSMB8 PSMB9 PEX19 TRAF6 BTC DERL2 UBE2A CYP8B1 CDC26 MAPK11 ALG8 ARRB1 MLST8 PSMB7 FEN1 CLDN6 RPL39L CSNK1D MYD88 XCL2 H2AC19 PSMB3 DENND2B PRKAG1 DEFB110 TUBA3C FRS2 H4C5 HS3ST6 INPP5D GLUD2 HACL1 H4C1 PGAP1 PSMB6 H4C15 VPS37B GTF2H5 RANBP2 COL5A2 PSMA8 ITGB3 CYP7B1 RPL13A CHMP4B PSMC2 LAMB1 TOMM20 NPHS1 H4C14 JAK3 CENPT USP4 MTOR STAT1 TPX2 GRIN2D ITGB1 MAGOHB CCL20 PRKAR1B NCF4 UST DYNLRB1 GPI NDUFS5 RPS6KA3 P3H3 CHUK PHF8 SLC17A5 GATAD2B NUP107 PSMF1 CEP43 GSPT2 CEP97 UPF3A AP2A2 NSD2 H2AC14 RPS2 FFAR2 PIGB ATXN3 H4C9 MET GM2A PGM2L1 RNF2 LIN52 CGA ITPR1 WNT6 CD3E CACNB3 GSTM3 ITGB2 FGF3 CBX8 ALDH1L2 KIF16B PRKAR2A RTRAF OR4X2 SLC33A1 SLC5A9 IL4R PMF1 ETV4 ATP8B3 CEP72 SEM1 HRAS PEBP1 JAK1 H2AC4 MAX UVRAG CRISP3 PSMB10 ALDH8A1 KCNQ2 COPS8 PTDSS1 SNRPC TGFBR2 OASL SLC3A2 TRPV3 CLIC2 H3C14 H3C12 RPL36 CRK TMPO PLCB1 STIM1 RBX1 RBM8A CDK13 RPL5 H3C13 RNF43 KCNA2 OGDH UBC EFNA5 H3C11 PTPN7 PSMD13 RASA4 COL7A1 ERN1 H4C4 IL1RAPL2 KIF3C DNA2 TUBA1A MAP3K5 KMT2A NMUR2 MPC2 HFE DSG4 RIPK1 RPSA SLC22A12 LIPE TNFSF15 ACSM5 B2M SH3GL3 H2AC16 PCSK5 MRPL21 RPS15A TLR2 UQCR10 H2AC8 CACNG6 ATP2A1 PRSS23 FBXO30 NUP85 PIK3R1 PIK3CA ADRB2 COPS2 MAPK14 H2BC14 PSMD11 NAXE KLC2 FZD4 COL27A1 NUAK1 HOXC4 RHOF PRMT1 UBA52 SLC7A7 PI4KA LCMT2 CAPZA3 DARS1 TUBGCP5 QTGAL MME FN1 CCNE2 ADAMTS1 PSMA5 ADSS1 DDB2 PORCN UBE2W CYRIB RAD21 NUP62 KRAS CYP1B1 CYP19A1 PRIM1 RGS1 TET2 NFASC ACTR10 NUP188 TRAPPC2
Column: medi-104-e44002-s001.xlsx-Supplementary_table_6-Gene_81

Genes (231): PPARGC1B NDUFA12 PRKX H2AC19 PC SDC3 SLC25A4 KCNJ10 HLA-B NECAP1 UBB JUN RNGTT GTF2H4 MED21 PSMB2 TAF9 MYO5A PSMD13 GRK1 TPTE FFAR1 DDB1 NUP93 RASA4 H4C5 COL6A6 DYNLL1 AXL CHRM3 UBE2K H2BC9 TUBB4B ATP2B2 FBLIM1 H4C14 FDFT1 ROR1 MTHFS PSMD2 CYP2C9 RANGAP1 H4C16 OR10V1 ADGRE1 RELA OCRL IKBKB WASF1 EPHB4 GNG4 NCOA6 CENPU PRPF19 PSAP CHEK2 WDR36 KIF18A PPP2R1B HAUS7 IL1RAP RPS10 PSMA1 FGF9 CEBPD RARA GPS1 CBFB PLEKHG2 POMC SYT1 DEFB121 RPS6KB2 PKP3 NFE2 TRAPPC4 ANAPC11 ACKR3 ADAMTS5 CEACAM6 TNNT3 SFI1 RAB27A SCARB1 UBA52 PSMD6 H4C2 H2AC20 UPF3B LAMB3 RPS26 PML ABHD3 SPC24 H2BC3 DNAJC7 BICD1 ELK1 WNT3 RPA1 TBC1D16 NUP107 CEP63 ADCY3 NXF2 SUPT7L EZH2 RPS9 ARF1 APOO UBE2D2 RNMT MRPL42 BDNF BRAP ANAPC15 COL12A1 IL23R HDAC1 SDHC RPL11 ATG13 TFG H2AC18 CATSPER1 ENTPD5 IFT172 CYP2R1 PSMB11 FOXO3 KRT5 NRP1 GTF2H5 EIF4A3 SLC20A2 GTF2A2 AHCYL1 SMAD3 CYP2J2 SPTA1 HSP90AB1 KIF20B MTOR PSMB8 RPS14 UBE2V2 WDR48 CH25H TRPM4 ACSM2A DYNC1LI2 PSMD12 PSME1 SF3B2 H2AC8 TUBA1C EP300 BET1L EXOSC2 CAMK1 NUP43 GTF2A1 PSMA8 COPS3 MET RPS27A AKT2 AHCTF1 MCRS1 PRKCA FARSB KCNMB2 PIP4K2C LYPD2 KCNN1 SLC22A6 SPON2 RNASEL SPINK6 APBB1IP PSMB3 SIN3A BSG HIBADH PSMD7 SOS1 SPPL2A FBXL5 H4C12 CD3D SEMA3A MTHFD2L CENPW ITIH2 GTF2F2 PSMB10 POM121C ADCY9 HSPA9 PSMA5 PKM IRF7 ARHGAP17 KISS1R H4C4 PFKFB3 H3C8 SMURF2 S100B CEP250 CBX4 TSPAN7 LEMD3 ATP5ME BEST1 USP26 TUBB6 TSEN34 RPSA PAK1 ARFIP2 ZNF37A B3GAT2 SLC8A2 H2AC14 EXOSC4 B3GNT4 MT-CO1 LYN GNAI2 DCLRE1C
Column: medi-104-e44002-s001.xlsx-Supplementary_table_6-Gene_82

Genes (230): PPP2R5C NAT10 B3GNT5 ACTN2 KRT76 UBE2V1 NXF2B ACD RUNX1 H2BC1 TAP2 CCP110 MLKL COL13A1 PAK2 TGOLN2 ARL6 H2BC3 MDM2 GNG13 ATG9A NUP98 H3C14 VCAM1 NLGN3 DENND4B PSMA2 JAK2 LHCGR RPS27A MAML2 ZNF638 CCNA2 SGMS1 SULT1A1 KRT14 NDUFA6 TP53 KCNG2 CALCB MMP16 CDK19 NET1 RPS8 H2BC12 PCCA UGT2A3 PSMB11 GNE CALR MT-CO3 SEM1 PDE4B TOP3A POLR2I SPHK1 DKC1 PSMB9 FURIN MRPL37 VCP H2BC14 CDK5R1 PSMD6 PDE1A RPL37A KIF4A RGS17 SOS2 CENPE TUBGCP3 NTS PSMB2 H3C1 H3C15 H2AB1 OPRD1 H2AC18 NDUFS6 HMGB1 MLST8 NBAS CYP4F2 PSMD13 COG2 ANAPC5 CNIH3 TAB3 SEC24B TUBA3E MET H2AC13 DPYD TRMT61B UFD1 PPP1CB TRAF2 H4C12 MS4A2 ITGA1 STX1A PSMC6 AP1S3 UBB PGK2 RPL10L H2AC8 H4C5 LYN CALM1 H3C8 CLCN4 RHOA DYNC2I1 CYP2C8 SRSF9 CACNA1D PIGN ASH2L F11R RPS9 IL18 EPM2A AGTR1 UBA52 CHD3 LPGAT1 KRTAP9-7 CCR7 TBP MRPL38 PLEK PEX11B HTN3 ATP6V1E1 AIMP2 RHOT2 REPS2 MAPKAPK2 HSPB2 FZR1 APH1A TNF UPF3B PTEN HDAC4 GNB4 H2BC21 LRP2 USP30 HNRNPM PFN1 H4C1 WSB1 TUBB RPS21 AGO2 H2AC19 ITGA2 EIF4E2 BIRC5 UCHL3 ANAPC7 PPP2R5D DPP4 CEP290 PSMD10 SLC16A7 ADCY3 APH1B PCNA AP2A1 RHOG GPAT4 RAB8A MLH1 NUP153 HLA-A CNOT3 H4C4 COL9A1 PIK3R6 SLC6A19 GORASP1 MAPK11 HLA-DRA GLB1L H4C11 PSMB6 SEMA6A UBE2N DNMT3A POLR2G DSP RGS9BP MAPK3 UQCRFS1 TUBAL3 LAIR1 IRS1 FPGS SRC SGO2 DUSP6 PPP2R5E NMNAT3 SLC5A3 INO80D TNNI2 FGF16 GPAM OR5A1 EDARADD H2AC21 PIAS3 RILP DCTN4 CADM3 TOMM5 PDS5A AHCYL1 GTF2H1 GTF2F1 CLTC H3C7 RAD17 RAB3A GNAS RAB1B APOOL
Column: medi-104-e44002-s001.xlsx-Supplementary_table_6-Gene_83

Genes (235): CACNA2D3 LIN37 KHSRP SLC17A5 ITCH KRTAP11-1 NEU4 GP6 COG6 GNG7 PSMB11 KIF24 POLR2C KANSL1 COPS6 TCF7L2 GPR84 CD19 UBC PSMA2 H2BC14 DYNC1LI1 CCNA1 CEP152 NPHP3 POM121C OR5A2 MALT1 SCNN1B ORAI1 DHH MMP14 SNRPD2 IFT122 MRPS18B PIP4K2B BANF1 SLC27A2 MAP3K7 STAM2 ENPP2 DEFB134 ITGB3 RAB18 PSMA1 CREB3L2 PIK3CD GPAA1 IKBKG H2AC11 UGT2B15 H4C5 KCTD6 TUBA3C NDUFA3 BIRC5 CTNNB1 ATP1A4 NRG4 FGFR1 SPTB PSMD7 TNFRSF4 TICAM1 H2BC21 PARVB POLR1C HADH H4C4 FGFR3 POLH CLDN1 PSMB3 TAF1 TUBGCP3 ATP2A3 ENTPD8 COL9A3 SLC44A4 ACTL6B SMAD1 PSMB10 PSMD11 SKP1 PGAM1 ZWINT RPS21 NDUFA13 PSMA5 GRIK5 SPC25 CLASP2 FCER1G TFDP1 RXRA SRSF3 PPP2R5D AKR1C1 MDH2 RPTOR GLS AACS RPS7 UBB HSPB1 PSMD4 EXOC1 PSME3 HLA-C ANO1 FGD4 H3C7 BUB3 GCNT4 SRC ECE1 KDM4B GBP7 H2BC15 TAF7L PIK3R4 SMARCA5 TRAPPC2L PLA2G12A OR1I1 RDH10 FLNB ARRB2 POLR1A SRF CSNK1E PSMC3 COPG1 NOL11 RHEB SLCO2A1 PELI2 KIF21A PSMD13 AP2A1 ABL1 PPARGC1B GTF2H5 H2AB1 CEBPA TALDO1 LTV1 COL1A2 POLR2E SPARCL1 TAF4B ATM CCNA2 KRT6B GNG2 IRAK1 TIMM10B CHMP6 MSH5 PPARG RPL12 TRAF6 ERO1A H2AC4 EXOSC6 PTPN11 LAMA4 RPL36AL TSLIG3B LAIR2 KRAS H2AC18 H2AC6 TAF9B PSMA3 UBE2D3 KIF5B H4C9 RPL23 CSNK2B RANBP2 RAD51AP1 H4C2 RPS11 H4C6 S100A12 ADAMTS13 GNG10 CREB1 KCNA4 FASN ARHGDIA PTPRZ1 COL4A6 AVPR2 UGT2B28 MOCS2 TTN ECE2 H2BC11 PSMB9 RPS27A SLC26A9 PSMD12 COX20 NUP85 LMAN2L SCN3B SIPA1L1 BBC3 CHML FBXW2 PSMD9 ICAM1 DCTN1 RPL22 DAAM1 SDC1 LOC102723407 CACNG4 ROCK1 RPS6KA3 NDST3 CHRND CYP4F12 H3C4 RAB3IP H2BC13 H4C12 COG3 PLA2G2F H2AC8 TUBA4A TUBA3E QSOX1
Column: medi-104-e44002-s001.xlsx-Supplementary_table_6-Gene_84

Genes (224): CD109 AKAP9 PSME4 PSMB3 KCNS3 ELOB H4C4 MUC20 SKA1 H3C8 WARS2 CRKL DNAJC3 APP DUSP7 PSMB8 H2AC7 TUBA1A POLR2L DISP2 PPARA CARD9 TF XRN2 PSMB4 PTCH2 PSMD4 CDC7 IRAK3 AGO2 COXFA4 STXBP3 TMEM216 GNA11 TP53RK UBE2D4 H2BC12L SRPRA CYP27A1 H3C10 H2BC14 VAV1 ABCA3 PSMD13 PDZD11 OR4D1 MYBL1 KRTAP13-2 PSMB9 CENPH PKMYT1 PRKCI RPL13A PIP5K1B MEF2A SIGIRR KIR3DL1 SLC17A8 NOC2L TLR7 VASP TUBA8 ADA PRKAG3 RUNX2 PSMD7 HLA-E UBE2V2 HIF1A RPS4X ANK2 MED7 FZD8 H3C15 PSMA2 UBB DMP1 CDC16 MAGED1 PCBP4 SMURF2 LOX NPFFR1 TMEM126B PLA2G4D EZR NUP210 TEAD1 KLHL2 H2BC17 ARHGDIA DEFB135 FOS E2F5 PIK3CA RHNO1 OPRD1 PTGR2 NCOA2 VPS37D MALT1 SULT1A2 NEU1 KCNE2 PECAM1 ACAN MDM4 H2BC13 SEC61B H4C16 POLR2D RPS7 RAF1 MZT1 HSPA4 OPLAH MRPL53 PSMD14 ARAF RAB6B TUBA4A DLGAP2 MPHOSPH6 BPGM MYH8 SYCE3 CES1 SLC24A1 PSMD12 KDELR2 STX1A SYMPK RPL27 RAC1 SLC25A22 MTARC1 SDC3 PSMF1 CDKN2A H2AC4 GRB2 RELA SYT9 RPL27A SLC25A32 PPP2R2D GDI1 RPL38 H3C7 CEP70 PSENEN USP15 CALM1 RARB MAD2L1 ITPR1 ITGB2 MLN PPP2R1A PPP2CA HSP90B1 TNFRSF18 CLPS HGSNAT OR5B12 NUP42 JUNB MVB12A KREMEN2 SPTBN2 NUP155 DDI2 H2BC1 TRAPPC9 SMARCD3 INSR ACTB H4C6 KRT79 GBA1 SNAP29 SH3GL1 ARSB CLDN4 ENY2 SEM1 HAUS3 RAB2A CENPK MOGS PLCB3 FSTL3 TBK1 KIF2B TYRP1 ARHGAP5 GNG11 NAPG COLGALT2 RAET1G MBOAT7 EDN2 AHCYL1 IRF9 GRP GTF2H3 INTU PTPN14 VDAC1 CHEK1 CDKN1B EME1 SEC61G KCNJ14 DCAF4 RPS27A CBX8 SPRED2 PRKAR1B H2AC14 NDUFB11 ELOC H2AC8 AGRN
Column: medi-104-e44002-s001.xlsx-Supplementary_table_6-Gene_85

Genes (218): RAPGEF3 MEPE IMP4 DEFB136 MYH11 ADAMTS4 PPP1CA KIF5A ENTPD4 AGPAT3 ADHFE1 MYL6 DAGLA PSMD12 MAPK1 AQP8 LCE3A TSPYL2 PSMF1 RXRA GSTK1 SLC36A1 CCNB1 SLC5A7 PIK3CD TUBB4B TUBA1B RPA1 ELL BTRC MAFB STAT6 GRK2 HMGB1 BLM CTSK NUDC CLCN5 AXIN1 ATP1A4 JAML H2AB1 B3GNT8 SMURF1 EPC1 DLG1 HSD17B4 CBX4 PSMB4 RANBP2 PIK3C3 TIGAR IFIH1 H2BC3 RPL11 RPL28 CD300C H3-3B SLC6A14 BUB1B CXXC5 OR5B2 SYT2 FLT3LG SPRN CALM1 H4C13 H3C14 SPARC PSMA8 ARF3 RPL4 LRRTM3 TAGLN2 LAMB3 ITPR3 MT-ND6 KPNA1 KCNK4 PERM1 H4C1 MORF4L1 NRAS CLDN19 TUBGCP6 CGB8 TERF1 RPS27A VAV1 ERLEC1 TTPA SOX6 UBA52 PSMB3 GNGT1 CD28 POLB DOCK9 SLC9A9 GRIN3A SNRPB H4C4 GATA6 DENND6B KBTBD7 GPCPD1 ORAI1 AGO2 IRAK1 AKAP9 MAML3 SLC38A9 ADAMTS9 AKR1C3 SLC27A2 H2BC11 PPP2CB TOMM6 CCNA2 CTSF GNPDA1 H2AC4 TUBB1 PAXIP1 PLA2G4A PSMC2 GINS2 UBE2R2 PSMC1 COPB2 ADCY1 FOLR2 ITSN1 SFTPA2 INO80E CYP11A1 ALDH1B1 TUBAL3 RAP1A RPL32 RAD9A KPNA3 ULK3 H4C6 NDST2 STX17 MDM2 RFC5 PLPPR5 H3C7 ARHGEF37 RTKN ETFDH RAB3IL1 TAF5 GABBR2 SUZ12 UCN3 ARHGEF19 PSMD8 CTDNEP1 PTPN11 SLC12A1 DCP1A IFI30 IFT57 F2RL3 CYP11B2 H2BC15 FGF8 TUBA1C SCFD1 NUP133 HLA-G SRC RPL23A SPTBN1 RASGRP1 OXCT1 OTUD5 COL11A2 UBC GNAL SEC16A PSMD1 YWHAH RPL13 H3C8 PELI1 HSPA6 PSMB2 BCDIN3D PRKAG2 PC UTP3 MED19 NPR2 H2AJ ARSH FBXW7 POP7 PPWD1 IFNA21 H2BC17 EDNRA PTK2 CEP43 PSMB10 GNB2 TUBA4A KRTAP8-1 UBB SLC17A8 PSMB8 ANAPC10 IZUMO1 MRPS15 H2BC12
Column: medi-104-e44002-s001.xlsx-Supplementary_table_6-Gene_86

Genes (218): GFPT1 TNKS2 CYCS CDKN2B CSF3 GRIN3B TP53 OR9I1 PCYT1A TIMELESS PARP6 RHOB COL7A1 LOC102723407 H2AX ULK1 LDB1 ITGA5 UGT2B17 DCTN3 FLNA SLC1A1 PSMB10 GNAT3 PSMA1 IRF4 TUBA3D SNAP23 H3C13 HLA-F H2AC6 S100A8 RORA H4C2 TAB3 NBN SKP2 PSMD12 AP2A2 RPL10A IRAK1 RPL38 NIP7 MAPK1 FBF1 ANO5 SSRP1 NKIRAS1 H3C8 POLR2F PSMB8 UBA52 ERBB4 PLAAT1 SLC35C1 H3C7 MAPK11 MCRS1 PRKACG ATP8A2 BCL2 CDK7 CCL28 ACTR3 VEGFB RPE65 AGFG1 RAD9B H2BC12L PSME3 H2BC9 SHC1 CHST14 RFT1 GNAI1 RPLP0 ATR SEC13 CASP2 COL5A2 CYB5R1 SLC12A4 B9D2 H4C6 ADORA2A ADCYAP1 PLA2G4A DENND1C RGS6 H4C15 LY6G6C NDUFB9 RAB4A RPS3A INO80B RPSA PSMB5 POLR2D GPS1 AKT1 ST6GALNAC1 SGSH ABCG4 H2AB1 RPL15 BPHL LGR6 MYL9 CYP4F8 RPL19 ATP11A ORAI2 NUP93 ITPR1 KCNB2 AMN H2BC15 PSMC2 HAUS5 PTEN ANXA1 H4C5 DEFA1 TMED7 RPS8 GRIN2B STAT3 TIMM17A TAF12 RELA FLRT3 PPP2R5C LRP10 H2AC4 ENTPD6 AKAP9 TUBB2A H2BC17 MIA3 TSC2 CYP1A1 NRAS SMAD2 H4C1 CLP1 ANAPC16 NCOA3 PSMD9 SRC HAUS7 MAPK7 KLHL5 MAPK12 CPT2 H3C6 DARS2 NEU2 SLC9A4 KRTAP20-2 BABAM2 CD300A ORC6 PCNA HEXA RPS27A FBXW4 SCN11A IL1RAP TRAF6 AHCTF1 KIF22 SCUBE1 USP37 TUBB4A CYB5R3 NUP155 MCHR1 ARHGEF28 ANO8 TMED9 LCE3E PSMF1 SLC25A10 SNRPB2 DRC4 FZD2 SLC27A5 SGO1 TAF13 IL5RA DYNC1I1 SOCS2 NUP214 MUS81 CCT4 PSMD3 PLPPR4 KLC2 ARHGEF19 PSMB3 NUP205 H2AC18 MYBPC3 SOCS1 DPYSL2 MBTPS1 PSMB2 TEX10 NCBP2 MT-CO2 GNG12 HLA-DPB1 ARFGAP2 ADAMTSL1 CLDN3 PPP2R5B NUP107 DOCK3
Column: medi-104-e44002-s001.xlsx-Supplementary_table_6-Gene_87

Genes (215): ARHGAP26 RPA1 PLXNA2 ITGB3BP TRPC4 RAB12 H2BC11 GML PRIM2 MCHR2 TUBA4B MRPL23 KRTAP19-1 TRIM29 ITIH3 RPL4 PSMC3 MCM3 TIMM10 UQCRH NMBR RBFOX1 ATM KRT73 TUBGCP2 PSMD1 SBSPON RPL35 FCER1G NOD2 IRF7 CLDN2 SDC2 MPL POM121 PPP3R1 SRI SF3B6 JUP RPS15A SLC12A5 SRP72 APBA1 DNAL4 PSMD11 MIA2 TUBB2A RPL39 DRAP1 ITGB6 H3C10 PSMD14 RGS4 CCNT1 PRKACB H4C9 HNRNPR PPP2R1A RPS27A TCF7L1 COPG2 EYA3 AGO3 H4C1 PSMB2 KCNH8 USP34 H2AC20 ATG9B PPP2CA TRMT112 FGF20 DEFB113 ZBTB16 ABCD2 PTCH1 SLC36A2 POLR2C CSNK1E PRKAG3 H2AB1 PRSS41 H2BC17 PLCG2 SURF1 NAA35 RAD17 USP44 H3C15 PSMD12 CDKN2A PSMD6 ZNF217 PSMB10 ELMO1 RPLP2 H2AC8 TUBB4B WNT5B SHANK3 CHUK AVPR2 CYP4F3 IFT22 DNM2 MSL1 CENPM PSMA6 H3C14 PPP2R5E RPL37 PGAM5 CERS1 APOA2 BCO2 FGF11 H4C14 SULT1C4 MDM4 PSMA5 CYB5A DCTN2 ANXA1 IHH ST6GALNAC2 PSMB6 COL15A1 MYD88 H3C6 H2AJ ARPC4 HDAC2 CYP1A2 NCOA6 KIF17 RIPK3 SEM1 ITGA5 MAPRE1 GALNT11 H2AC4 COL3A1 FBXL15 PSMD4 TRMT6 GCHFR ENTPD7 CCNH KIF18B TOM1 COPS7B IRAK4 FZD4 H4C13 COPS7A PSMD3 OR9G4 MT-CYB KDM3B MAP2K1 PARVA CSNK2A2 VHL H2BC12L RPS9 NUP133 TAF6 DYNC1H1 ARRB2 PSMD2 H4C2 TUBB2B STARD7 GRK3 KAT5 PSMD5 CENPN KIF9 COL26A1 TPMT ACP6 PSMB8 VAMP2 MAPK11 H4C6 IL12A RPS25 RAB31 DCTN1 UBB SLC9C1 PTPN11 MC2R HLA-DRB4 CNR1 RGS7 PGP CENPA PLA2G5 ST3GAL5 HSF1 MCHR1 OSBPL1A CCNB2 NUP85 COPS5 PSME1 RASGRP2 SLC36A4 CSNK1G2 ADCY5 SEC22C PSMB11 GTF2H2 CSK
Column: medi-104-e44002-s001.xlsx-Supplementary_table_6-Gene_88

Genes (216): LHX9 TUBGCP6 H3C11 PSME2 PSMA8 TEAD4 MRPS17 UCKL1 CSNK2B SULT1C2 ADD2 RPS19BP1 CTNND1 H4C1 PKP3 POM121 PFKFB4 SF3B1 PSMF1 FOXA1 AGT ANO6 PRKAG1 RAB5A LY6G6D STOML3 H2BC3 BTC ALPI MEN1 SLC24A5 TUBA8 PHC2 CPTP MCM5 CHMP3 PSMA5 ABCC9 CD55 EREG AGPAT3 PSMD7 TDP2 PRKCA PPM1B NDUFA11 TUBB3 UBA52 WIPF1 GNG10 H2AZ2 PRMT1 EPGN ARCN1 CAMK2A RPS6 MT-ND2 DNAJC8 PSMB6 KRT5 H4C6 PSMD6 BTRC TOLLIP PSMD5 H4C4 IL13 CXCL13 HLA-DPA1 TRAPPC11 MXRA8 MORF4L2 PSMD1 AGO3 PDGFB SDC3 CUL2 RPS27 ILK INS H2BC5 TAF1 RPL10 H2AC19 PSME3 H2BC21 PIK3R3 GINS4 VPS29 H3C10 SPCS2 H4C13 CHMP4A DENND1B UBE2N PSME4 H4C2 NFRKB SLCO1A2 NPPC ITGA4 AGER SLC26A11 RAP1GAP GNG5 AKR1B10 ATF2 KIF2C SUPT3H H4C15 KAT5 RINT1 SOS2 USP21 RPA3 RPS21 RAD18 FADD NNMT MBD5 H2AC18 GNG2 RPLP2 GALR3 SFTPA2 GPR32 DYNC1I1 KCNQ3 BAAT CARM1 HAUS4 GIT1 B3GNT3 DLAT SLC17A1 CLIP1 RPS6KA1 LAMTOR3 DCTN6 SMO FDX1 TUBB6 DCAF10 PLCB2 CABLES1 EXOSC6 TUBB2B HAUS3 NCSTN ARHGEF12 PLD2 WDR36 ATM ARPC1A MCF2 ADAMTS15 DYSF TRMT10C RPS29 CSGALNACT2 HLA-B SCN9A FGD2 CHUK SIGLEC7 PSMD11 DKK4 PELI1 MTA1 KEAP1 H2BC17 TREM2 SEC24D APOA1 BUB3 GHRH ASPA MED8 PRKCD RNF8 FUS ARSA RPL15 MTA2 OR5AR1 UCHL5 EXO1 RING1 SEM1 PSMB9 UBE4A SEC13 PSMD4 H2AC7 USP20 PCNA NDEL1 H2AJ F11 TNRC6C SLC5A6 TGIF1 SFI1 CALM1 NTF3 CYP4A11 H3C13 TIRAP ALB CHST10 TUBB4B HMGB1 PSMB4 CARD11 HRAS COL6A6
Column: medi-104-e44002-s001.xlsx-Supplementary_table_6-Gene_89

Genes (216): PTH2 WDR5 NKIRAS2 CASP9 HSP90AA1 H2AC17 C4B SRSF7 PAK2 TUBB8 USP22 OBSL1 PSMB3 PIGY DYNC1H1 JUND SYNGR1 HIPK1 ALMS1 SIRPG RPL7 RAB7B CLTB PAPOLA RAB5A BLNK HMGA2 KIF19 POLD4 RACGAP1 KCNAB2 UBE2S MT-ND5 VPS4B GNB3 CDC73 HAUS8 JUN GPR68 TCN2 H4C1 H2BC13 RAE1 H3C6 ITCH HNRNPH2 APOA1 WNT7B GATAD2B ATP12A NDUFC2 CYP26C1 CD320 ST3GAL3 PELI1 KRTAP6-1 TXNRD1 NUP62 TBC1D2 ALCAM CAPN2 SYK TTBK2 PSEN2 EFNA4 RPS27A CHRNB4 RBP4 HYAL1 CXCL8 FANCE HDAC5 KMT5A CLCNKB ADCY6 CCNB2 LOXL3 RPLP2 PSMD9 MED27 SLC9A9 CTU2 IRS2 H3C15 PTPRC CHEK1 DYNC1LI2 OPN1SW NCOA1 ATR SIN3B SKA1 H3C13 HAND2 UBC H4C15 HSP90AB1 H3C10 H4C8 LAMTOR3 AREG PLA2G4B LCK HTR2B GREM2 POM121 NAT10 RBX1 ANK3 PSMB2 H4C12 SMURF1 PAPSS2 PPP2R5D BDKRB1 MUC16 SST PRKN CCNA1 CALM1 FCAMR LRP6 CREB1 BAIAP2 CHRNE H4C6 KCNJ12 CDCA8 H4C5 RPS27 H2BC17 CHMP7 H3C11 SPTBN5 CLDN9 HLA-A ELOB RPLP1 PSMD4 SEC24C TUBA4B POLE3 HSPA14 OR5AP2 MRPL20 CTNNB1 PPBP S100B PLK1 ESRP1 OSCAR H4C14 PSMD11 COL28A1 AP3M1 NCF2 SLC35B3 CHUK PSMB4 RPS17 TRAF6 ORC3 MT-ATP6 LBR H2BC9 CNGA1 DPEP3 GSR RHEB CEP290 ARHGEF15 TNFRSF25 GH1 PRKACB HLA-DQB2 PSMB7 PSMA8 ARHGAP18 HERC5 UCP3 KCNK1 UBA52 HBB GTF2F1 MGAT2 ATAD1 EDEM3 CYP19A1 RBFOX2 TAOK1 FGD1 LCE5A ADCY3 PSMD2 PSMB11 TBC1D10B NKIRAS1 KIF7 CEP41 TCF3 PSMA1 DYNLL2 DEFB116 PSMB10 MGAT4A AGTR1 FSTL1 CDS1 RPN2 SLC44A2 UNC79 GUSB RPS7 RARB H2BC26 CDC20
Column: medi-104-e44002-s001.xlsx-Supplementary_table_6-Gene_90

Genes (210): TTR SLC34A1 CHST14 UBC SSR4 ABRAXAS1 UCP2 CREB1 EIF2B2 GLB1 CAPZA3 PMF1 GNG7 PDCD7 SLC46A1 ADH1A ERCC2 TRAPPC1 BABAM2 SLC6A4 MYC AGER H4C3 H4C13 SEL1L PNPLA7 PSMB9 NUDT16 ERCC4 ABL1 MT-ATP8 TRIM26 NEURL2 RAB1A GRIN2B TGFB3 GRAP2 KCND2 IGFBP7 LAMTOR4 CAPN13 SPTAN1 TSLIG1 ATP5PB CHRNA1 TUBA4A EFEMP1 MED1 LTV1 CYP1B1 ABHD12 H3-3B POM121 FOXO4 COG2 DCTN1 SLC44A2 DEFB115 HAUS5 GALNT9 MBD3 RPL38 RNF8 UBA5 ME3 H2BC11 POLR2K KIF13B PF4 MDM2 LY96 PTK2 CHUK PSMB4 TUBB1 H3C6 POM121C AREG RAB18 RFC3 DLGAP5 ACOX1 FBXL20 LYPD8 IL11 RHOG PSMB8 H3C7 CXCL2 PCTP CTSG MAPK12 PRKACG ATP1A1 CYP2R1 ITGAM GBE1 KRT76 HEY1 RPL32 NUP43 H2BC14 AOX1 H2BC9 SRSF4 ANG GRB2 BRD2 VAV2 PSMA2 CD8B IDH1 PRLHR CLSPN RPS24 AJUBA H2BC15 HLA-DPB1 SCN2A MOV10 PTH2R LSM8 SOX3 H4C2 NKIRAS1 RPL41 RAD1 NUP54 TAF15 TNFAIP3 P2RX7 RPS27A EDNRB RPL35A FZD9 H3C1 GAP43 CENPI ACKR4 PSMA5 KIF26B NOG H4C9 SQSTM1 PRKAG2 SLC22A5 HADHA YWHAQ IRAK4 LCK MRPL33 EGFR TRRAP OR8J1 RPS4Y1 CDC20 MIS12 HAUS8 ZP3 TRPM1 ANO9 H4C4 H4C14 IL2 RPL34 SPHK1 PSMB11 H2AC20 GUCY2C POLR2L RPS27 GLYATL3 PLB1 TUBA1A TUBG1 TUBA3E USP33 SULT1A3 PIP4K2A LMBRD1 AKR1C4 LCE1E DOCK11 MT-CO1 GNG2 CAPZA1 POLD4 SNX3 PRKAR1A RAB27A LYN TP73 GC CDK4 EP300 SPSB2 CD19 TIAM2 SLC25A18 SMARCA4 TNIP2 PPP2CB PSENEN UBA52 H2AC19 RHOC H2BC17 PSMD13 GHRL TUBB4A
Column: medi-104-e44002-s001.xlsx-Supplementary_table_6-Gene_91

Genes (209): MAP3K3 CXCR5 PRKAR1A TUBA1C PSMC3 ITSN1 MMADHC NUP42 TUBAL3 SPC24 CYP4B1 MRPS6 RAPGEF2 PSMD3 MAOA MEF2C KIF16B YWHAE LAMTOR3 TRDN H3C12 FGF10 LIPH DEFB130A EIF1AX DOCK5 COX8A CFB TAB3 PYGL SDC2 LYPD4 RAD50 TAAR2 NRG3 SLC8A1 CCNB1 MRPS14 PSMC2 AKR1B1 PSMB7 H3C10 CLEC3B CLDN23 RPL7A WDR12 PUS7 KDM5C TALDO1 BUB1B PNP FN1 PPP4R2 NCKIPSD CDC42 MPHOSPH6 FOS ABLIM1 JAK2 TUBA3C GRB2 ERCC4 GAB1 FZD7 TCTN1 PIK3R4 PSMB10 PPP2R5D ARHGAP36 RPS17 PSME3 H4C9 SMARCA2 OR5T3 TUBB3 SLC2A10 RPS18 RUVBL1 HIF3A KCNH7 FOSB ASCC3 PSMB8 GSTM2 ANO3 FBXO9 PLPPR3 H2BC3 ST6GALNAC5 SHC1 TLR9 DGKB RASAL3 KIF15 MT-ND3 SH3KBP1 E2F5 PSMB3 SNRPN CDH5 ERBB4 PSMA7 MEF2D SULT6B1 LAMTOR1 ADCY2 SCN7A CD34 CPSF1 SP1 CTSS INPP5K CHRM2 KRT26 SMC3 MAP2K1 RNF146 PSMB9 PSMD13 CALM1 H4C12 FYB1 H2BC21 FGD2 IL33 PUS1 B3GNT2 KCNJ11 H4C13 H2AC19 CRYBA4 RPL36 UCMA COX17 APC GABARAP NELFB ST6GALNAC3 H2AX NCF4 UBA52 CD55 HLA-DQA2 CCNE1 STX6 SAR1B PSMB11 PREB GRIN2B H3C1 TUBGCP2 H2BC12L AADAT CRHR1 ARHGEF7 SRD5A1 NUP58 ALB H2AC13 RPS16 ATP5MF SLC27A1 SPTBN2 SLIT2 HLTF IDH1 LIMS1 STK26 RANGAP1 KIF3A HRH3 PAK3 H3C6 CHUK SLC37A4 GNA13 TAF9 RPS27L HLA-DRB4 GRIA2 SNAP29 UBC H2BC5 PDPK1 COL1A2 SEPHS2 NSL1 IRAK4 NEFL H2AC4 GPR161 TUBB4B BCAS2 CSPG5 CYP26C1 NUP50 TAF12 H3C11 KRT6B KCNK5 BUB1 TAF5 NUBPL SEM1 ANAPC1 MED11 CNR1 CD19 KRAS
Column: medi-104-e44002-s001.xlsx-Supplementary_table_6-Gene_92

Genes (204): H2BC13 RIPK1 BTRC TICAM2 TNIK MELTF COL6A3 CXCR4 PIGW KRT79 CAPZA2 PSMB9 TTYH3 KCNQ5 TRIM37 FBXL4 ADCY10 JAM3 NRIP1 IRS2 SESN1 MT-ND4 LTA UBB LSM7 ARHGAP39 RAD9B ITGB2 NR5A1 HAUS8 MTA2 ARHGEF35 H4C12 AP2A1 GCC2 FGF22 RPS3 PSMD13 TUBG1 H2BC9 RPS23 OR10H5 ETNPPL POLE2 KCNG2 NUP210 AP2M1 DCX MUC6 HAS2 EPGN PARP9 TEX264 MYC CDH2 SEPSECS AGER ITGAM ATP5F1A PYY TAAR6 SPP2 PAK4 CEP43 PSTK MIA3 H4C5 H2AC11 AP1S2 CITED1 ACTR1A SRSF11 KRT10 GATA4 SYT8 TUBA3C POLR2I NRP1 AGO4 SLC22A12 GNAL CDK7 SEC13 TUBB8 KCNJ5 PSMA1 ABCC5 RPS6KA2 HLA-DRB3 IL12RB2 CDC25C LPIN3 CPNE3 PIWIL2 PSMA8 S100A12 HLA-DPA1 HCRTR2 SLC7A10 MAP2K6 FZR1 EYA4 AK3 H2AC14 CSNK2A1 RMI2 NHLRC1 CACNB2 DEFB130B PSMC3 EXOC8 RPL3L UCHL3 SLC25A10 TBC1D10A SDC1 PSMB8 S1PR1 HP CYP39A1 FZD1 GRB2 SLC27A3 ABCA4 ADH7 FABP1 SULT1A4 H4C9 KIF6 UBA52 PSMB10 PSMB7 PPP2CA IL2 CDCA8 PSMD3 GABRA4 RPS3A MUC15 UAP1 CYP2C9 RPS28 SKP1 MRPL46 SSRP1 PSMF1 DENND5B ATP6V1D AKT2 IL12RB1 CD19 DLL4 RPL35A PSMC2 TIAM2 SGO2 ABCB8 H2AB1 CDC45 NTSR1 TOMM7 RPP25 UBE2E1 CATSPER4 TUBB6 PSMB11 GCGR ITGB5 POLE MAPK3 ACAD9 PRKACA ATP5PO PSMB3 TOPBP1 CHUK AREG PPP1CC ETF1 IMP4 PSME1 NOS1 TRIM34 KIF4B H2AJ GPR31 PEX5 PAK2 CLCNKA CTRB1 VWF PML CLU APRT RPL4 CENPF H3C11 COL4A6 GNB1 PRMT1 H4C13 CCR5 DSG3 H2BC14
Column: medi-104-e44002-s001.xlsx-Supplementary_table_6-Gene_93

Genes (201): HLA-DQB2 CLEC4E GLRB TEX10 RPL15 SLC25A12 DLG3 OBSCN VDAC3 S100B PDK1 RPL36A AR MMP9 H4C4 MT-ND1 RAPGEF2 NDUFAF3 SREBF1 SHISA5 POLR2I TUBG1 TFAP2A PSMD8 KRTAP5-5 PPP3R1 PSMB11 TMOD1 AKAP5 MYO9B H2AC7 PPIA RPS2 SGO1 CD28 H4C15 ANXA5 PTPN13 TICAM2 GALNT17 ADRA1A CDK9 APOM RNF130 MRPL12 RPL37 GNG10 PPP2CA CENPA RFC4 RCOR1 H3C11 EBP HS6ST2 LAMTOR3 PPP2R1B FGFR1 ADCY5 ADAMTS9 SRPRA ARRB1 H4C8 MSH3 TRAPPC12 SLC35D2 PSMD6 CYP2C8 AP2A2 H4C1 FMNL2 MUC17 ERF MYC TGFB1 EXOC4 ATP6V1G1 MTOR ARHGEF33 A1BG AVP CLASP2 POLR1D CENPT CAP1 CNOT4 KIF3C NT5M MAOA H2BC14 PLD4 TAF1L H2BC3 PRR5 SLC27A2 SOCS5 PSMD12 CCL25 TRPC6 PRPF3 NUP88 KIF14 IRF8 DYNC1LI2 RAD23B PSMD9 YEATS4 UBB H2BC9 AVPR1B BLMH KIF17 RPL14 H2AC6 DCTN1 DDHD2 SRC CYTH4 NUP35 CLDN20 LSM4 H2AC14 DEFA3 POLE LTB ASH2L SEC31A UBC ADH1B PARP16 PSMB2 SCD5 FAU TPTE2 TUBGCP5 CTRB2 TNR GPIHBP1 PPP3CC H3C1 PRKACA E2F1 TSEN54 ACTG1 TAAR8 B4GALT2 H2AX MVB12B HCRT POLG2 AGER POLR2L SCN4B CACNG8 OSGEP HPR UBE2D1 PSMC6 POU4F2 KIFC1 MOV10 SYCP2 IFNA5 DSG1 AGO3 KRT3 HLA-DRB1 GRIA1 KIF27 CAMK2A MED30 UGT2B11 PSMA1 UBA52 PFDN6 CD300LB TAPBP RPS17 PDHX COG3 H4C11 SCN3B CHRNA2 CDC6 UBE2V1 PSMD4 GAB1 CHUK RPL21 CCNH TPCN1 GNG2 SLC3A2 OR10AD1 RPS6KA5 H2AC19 HAUS7 SLC24A3 SLCO1B1 RPS27A NCOR2 ZWILCH
Column: medi-104-e44002-s001.xlsx-Supplementary_table_6-Gene_94

Paper: PMC12384828 (part 11 of 21)
